Paper: PMC4219743 (part 1 of 3)
Source: Rummagene, which extracts columns of genes from supplementary tables. Genes are given as human symbols even where the study used another organism, and not in the table's order.

Column: pone.0111637.s001.xlsx-C_sig_regulated_genes-miR-27_sigup_1_33
Caption: complete list of miR-27 and let-7 regulated genes in NCCIT cells is presented in **table S1**  Microarray-based transcriptome analysis 72 h after miRNA over-expression in NCCIT cells. Sheet A+B) Processed Data: The table represents statistical parameters for all Illumina probes. Bead-summary data have been generated with the Illumina BeadStudio for follow-up processing via the R/Bioconductor environment employing packages lumi, limma, qvalue and gplots. The quantile normalization algorithm was applied for normalization, limma p-value for determination of differential expression and qvalue for adjustment of the limma p-value for multiple testing. Differentially expressed genes where determined by the criteria: a) detection p-value <0.05 at least for treatment or control case, b) limma-q-value <0.05 and c) ratio <0.75 (for downregulation) or ratio >1.3333 (for upregulation). Genes significantly detectable (Detection Pvalue <0.01) are highlighted in red. Genes significant differentially expressed compared to the neg. control transfection (DiffPvalue <0.05), are highlighted in blue. The columns miR-X/neg. control represents the ratio between the AVG_Signal of miRNAs (let-7 and miR-27) compared to the AVG_Signal of the negative control. Genes more than 1.33-fold activated are highlighted in red, whereas genes less than 0.75-fold repressed are highlighted in green. Sheet C) sig. regulated genes The Table represents all significantly up- and down-regulated genes after miR-27 or let-7 over-expression in comparison to the neg. control transfection after 72 h in NCCIT cells with a Diff LimmaQval <0.05. The list of genes was used to screen for common up-and down-regulated genes presented in Figure 5c. D) DiffQ0.05common: The table provides a detailed list of common and unique >1.3333 fold up-regulated and <0.75 fold down-regulated genes (Official gene Symbol) by let-7 and miR-27 (Detection P-Value <0.05) of Figure 5C.(XLSX)  Click here for additional data file
Genes (671): AARS1, ABRAXAS2, ACKR3, ACSBG1, ACSL3, ACTG2, ACTR3B, ADA, ADAM23, ADAMTS9, ADCY1, ADK, ADM2, ADPRHL1, AFF2, AGAP3, AGO1, AGPAT4, AGPS, AHNAK, AIRIM, AKNA, ALG13, ALKBH8, ALMS1, AMOT, AMPH, ANGPTL2, ANKRD49, ANP32B, ANTXR1, ANXA5, ANXA7, AP3M2, APPL2, ARHGAP9, ARHGEF19, ARID5B, ARK2C, ARL8B, ARRB2, ARSK, ASAP1, ASAP2, ASB13, ASNS, ASS1, ASXL1, ATAD2, ATF3, ATL2, ATP1B1, ATP2A2, ATP2B4, ATP6V0A2, AZIN1, B3GAT1, BAMBI, BAZ1A, BCAR3, BCCIP, BCL11A, BCL2, BCL6, BCR, BICD1, BIN1, BIVM, BMF, BMP2, BMP2K, BMPR1A, BNIP2, BOD1, BPNT2, BRCC3, BRD3, BTG2, BTG3, C12orf76, C1orf162, C5orf24, CADM1, CALM1, CAMK2N1, CAMSAP2, CAP2, CARS1, CBR4, CBX4, CCDC138, CCN1, CCN2, CCNB2, CCND2, CCNT2, CCSER2, CD55, CDC42SE2, CDH4, CDK19, CDK20, CDKN1C, CEBPB, CEBPG, CEP152, CEP55, CHAC1, CHD9, CHI3L2, CHN1, CHN2, CHST10, CHST15, CHST7, CITED2, CKAP5, CLDN5, CLDND2, CLSTN1, CNIH2, CNKSR3, CNOT12, COL18A1, COL4A1, COL4A5, COL7A1, COL9A1, COMMD10, COPB1, COX11, CPEB2, CPNE1, CRBN, CREBBP, CRIP2, CRIPT, CSE1L, CSNK2A1, CSNK2A2, CSTPP1, CTDSP1, CTH, CTNNB1, CUL4B, CUTC, CYB561A3, CYFIP2, CYP2R1, CYYR1, DACT2, DCBLD2, DCLRE1A, DDIT3, DDIT4, DDX21, DDX49, DENND6A, DEPP1, DHRS2, DHX33, DLX5, DNASE2, DNM1L, DOCK1, DUSP12, DVL1, DYNC2I2, DYNLT2B, DZIP1, E2F2, E2F5, EBAG9, EBF3, EFHD1, EFS, EGR1, EIF4G3, EML1, EPHA3, EPHB6, EPS15, ERCC1, ERLIN2, ERV3-1, ETF1, EXOC6, EXOSC6, EXTL2, FADS1, FADS2, FAM107B, FAM156A, FAM168B, FAM219B, FAR1, FAT1, FBLN1, FBXO11, FERMT1, FERMT2, FEZ1, FGFR1, FHL2, FHOD3, FILIP1, FLRT3, FOXJ2, FOXK1, FOXO1, FOXO4, FRMD4A, FRMD6, FST, FYN, FZD3, FZD8, GABRG2, GADD45G, GART, GATAD2B, GATM, GDF15, GLI3, GLIPR2, GOLGA7, GPM6B, GPR180, GPRASP2, GPT2, GRPEL2, GSG1L, GTF2IRD1, H1-0, H1-10, H2AC25, H3C10, H3C14, H4C14, H4C3, H4C8, HAND1, HAX1, HERPUD1, HES4, HMGB2, HMGB3, HNRNPR, HNRNPU, HOXB7, HOXC4, HRK, HS6ST2, ICMT, ID1, ID2, IDH1, IDH3A, IFI16, IFNGR2, IFT38, IGDCC4, IGFBP5, INHBE, IPO13, IQCK, IRF2BPL, IRS1, IRS2, IRX3, ITGA6, ITIH4, JAG1, JAM3, JKAMP, JUN, KATNAL1, KCNK12, KCTD15, KCTD20, KDELR2, KIAA1191, KIF4A, KLHL13, KLHL28, KLHL5, KMT5A, KNTC1, LAMA1, LAMA2, LAMC1, LARP6, LARP7, LAYN, LCLAT1, LCMT2, LDAH, LEFTY2, LGALS1, LHCGR, LIMCH1, LIMS1, LIPA, LMO1, LONRF1, LPAR1, LRATD2, LRCH2, LRP4, LRRC17, LRRC42, LRRFIP2, LRRN2, LYN, MAP1B, MAP2, MAPK1IP1L, MBTPS1, MED12, MEGF10, METAP2, MEX3B, MFAP3, MKNK1, MLLT10, MRGBP, MRPL2, MSI1, MTAP, MTCL2, MTHFD2, MTRR, MTUS1, MUTYH, MYB, MYCN, NARF, NAV2, NAXD, NCAPD2, NCOA1, NCOA6, NCOA7, NCOR1, NCOR2, NDC1, NDE1, NES, NEUROG2, NFE2L1, NFU1, NFYB, NIBAN1, NIN, NKAIN4, NME5, NNAT, NRDC, NREP, NRIP1, NRP1, NT5C3A, NTM, NUP35, NUP98, NUSAP1, OAF, ODF2, OGDH, OLFML2B, OLIG2, OPN3, OSBPL5, OSBPL9, OSGIN2, OTX2, OVGP1, PABIR2, PABPC4, PALB2, PALLD, PAM, PAQR3, PAQR6, PARP9, PBX3, PCDH18, PCGF6, PCK2, PCLAF, PCNP, PDLIM7, PDPK1, PEG3, PELI2, PHC2, PHF19, PHF21A, PHGDH, PIM1, PKIA, PKM, PKNOX2, PLAC8L1, PLAU, PLCB1, PLCB2, PLGLB1, PLPBP, PLS3, PMEPA1, PML, PMM2, PMP22, PNCK, PPFIBP2, PPIL1, PPM1A, PPM1B, PPP1CB, PPP1R15A, PPP1R16B, PPP2R5A, PPP3R1, PPWD1, PRC1, PRELID3A, PREPL, PRORP, PRR4, PRRC2A, PRRC2C, PSAT1, PSMC3IP, PSPH, PTEN, PTK2, PTMS, PTPDC1, PTPN13, PTPRD, PUM2, PYCR1, RAB11A, RAB11FIP1, RAB32, RABEP1, RAD17, RAI1, RAP1A, RARRES2, RB1, RBBP8, RBL1, RBMS1, RBSN, RC3H1, RCAN1, RCE1, RDH11, RDH12, RECQL, RGL1, RGMB, RGS16, RHBDL1, RHNO1, RHOBTB3, RHPN2, RIF1, RIMOC1, RIMS3, RNF14, RNF19A, ROR2, RP2, RPAIN, RPL3L, RPRD1A, RPRD2, RPRML, RPS6KA2, RRM2, RSL24D1, RTCA, RTL6, RTN4, RWDD1, RYK, SAE1, SALL1, SCD5, SCLY, SCML1, SCML2, SCN4A, SERTAD2, SERTAD3, SESN2, SESN3, SETBP1, SGCE, SGK1, SH3BP4, SH3KBP1, SHISA3, SHMT2, SIK2, SKP2, SLC1A3, SLC1A5, SLC20A1, SLC25A24, SLC2A10, SLC35A1, SLC35B3, SLC35B4, SLC38A5, SLC39A14, SLC3A2, SLC6A9, SLC71A2, SLC7A1, SLC7A3, SLC7A5, SLC9D1, SMAD3, SMAD6, SNCA, SNRPC, SOCS2, SOD2, SORCS1, SORT1, SOWAHC, SOX21, SOX9, SPECC1L, SPIN1, SRC, SREK1, SRPX, SSBP2, SSBP3, SSBP4, SSU72, ST6GALNAC6, ST7L, STAG2, STAT3, STC2, STEAP3, STEEP1, STOX2, STXBP1, STYXL1, SUPT16H, SV2B, SVEP1, SWAP70, SYNDIG1, SYPL1, SYT15, SYTL2, SYTL4, SYVN1, TAF15, TAGLN2, TAGLN3, TBC1D14, TBC1D31, TBCD, TBL1XR1, TBL2, TCAIM, TCERG1L, TCF12, TENT2, TFAP2A, TFCP2, TGDS, TGIF1, THOC6, TIA1, TIAM2, TICAM2, TIMP2, TJP1, TLE3, TLE4, TLN2, TMEM100, TMEM185A, TMEM207, TMEM248, TMEM268, TMEM63B, TMEM79, TMEM94, TMPO, TMSB15A, TMTC1, TNFRSF10B, TNMD, TNRC6B, TOP2A, TP53TG3, TPM1, TPM2, TRAK1, TRAK2, TRAPPC2, TRIB3, TRIM45, TRIP4, TRPC1, TSC22D3, TSEN15, TSLIG1, TTC13, TTYH1, TUSC1, TUT4, TXNDC5, TYMS, UBA1, UBASH3B, UBE2E3, UBE2O, UBLCP1, UFC1, ULBP1, ULK1, USP3, USP37, UST, VKORC1L1, VLDLR, WARS1, WASF3, WASHC5, WASL, WBP11, WNT5A, WSCD1, WWC3, XBP1, XK, XPOT, YARS1, YPEL5, YWHAH, ZBED8, ZBTB21, ZBTB4, ZBTB9, ZCCHC12, ZCCHC8, ZEB2, ZFHX3, ZFYVE9, ZIC2, ZMIZ1, ZMYND8, ZNF146, ZNF148, ZNF32, ZNF362, ZNF423, ZNF518B, ZNF644

Column: pone.0111637.s001.xlsx-C_sig_regulated_genes-miR-27_sigdown_0_75
Genes (691): A2ML1, A4GALT, ABCA7, ABCB7, ABCG1, ABHD12B, ABHD5, ABITRAM, ACAA2, ACAD8, ACHE, ACO2, ACTN3, ADAM19, ADORA2B, ADPRS, AFF4, AGTRAP, AKAP17A, AKAP7, AKAP9, AKIRIN1, AKR1D1, AKR7A2, AKR7A3, ALDH3A2, AMD1, AMMECR1, ANAPC11, ANKRD33, AP1B1, AP1S2, AP5M1, APOL2, APTX, AQP11, ARAF, ARF3, ARFGAP2, ARHGAP19, ARHGDIB, ARHGEF16, ARHGEF35, ARRB1, ASCC2, ASIC2, ASIC4, ASL, ASMTL, ATP5MC1, ATP5MC3, ATP5MG, ATP6V1A, ATP6V1H, AURKAIP1, B4GALT3, BAIAP2L1, BCAS4, BCL11B, BCL7B, BEND3, BEX3, BNIP3, BPIFB2, BRD9, BUB3, C11orf68, C1orf115, C1orf52, C2CD2, C3orf52, CALM3, CAMKK2, CANX, CAPN1, CAPN5, CARD10, CARMIL1, CASS4, CATIP, CAV3, CBX1, CCDC134, CCDC167, CCDC24, CCDC28B, CCNG1, CCT7, CD151, CD63, CD83, CDAN1, CDC25A, CDC42, CDCA3, CDCP1, CDH1, CDS1, CFAP95, CHCHD7, CHMP2B, CHST13, CHST8, CIAO1, CIB2, CIPC, CIRSR, CKLF, CKMT1A, CLCNKA, CLDN6, CLIC2, CLPP, CNIH4, CNN2, COA7, COG2, COMMD5, COMMD7, CORO1B, COX14, COX16, CPM, CRCP, CRMP1, CSNK1D, CSRNP1, CSRP2, CSTF3, CTCFL, CTDP1, CTNNBIP1, CTSK, CYB5R1, CYP26A1, DAPP1, DBNDD1, DCAKD, DCLK1, DCTD, DDT, DDX17, DECR1, DEDD2, DEF8, DENND1A, DERL2, DHRS7, DHX34, DIDO1, DMKN, DNAI2, DNAJB12, DNAJB6, DNAJC12, DNM2, DNMT3B, DPPA3, DPPA4, DSCAM, DTNA, DTX2, DUSP5, EDA, EDEM2, EDNRB, EDRF1, EEF1A2, EEIG1, EHD1, EID2B, ELF1, ELOA, ELP5, EMC6, EMC8, ENOSF1, ENTPD7, ENTREP3, EOLA2, EPHA1, EPS8L1, ERBB2, ERLIN1, EXOSC3, EXT2, EYA3, EZR, F11R, FA2H, FADD, FAM124A, FAM174B, FAM217B, FASTKD5, FBXO9, FBXW5, FCGBP, FGF13, FGF19, FLAD1, FLVCR1, FOS, FOXB2, FOXN3, FUCA1, FUT4, G3BP2, G6PC3, GABBR1, GAL, GCA, GCAT, GCGR, GCHFR, GCNT2, GDF3, GEMIN4, GFUS, GGT7, GLIPR1L1, GLRX5, GLTP, GMDS, GNG4, GNS, GOLM1, GPAM, GPNMB, GRAMD1A, GRIN1, GRPEL1, GTF2H5, GUCY2C, HAS3, HCST, HDAC11, HEBP2, HELLS, HESX1, HEXD, HEY2, HHIPL2, HHLA1, HIF3A, HIVEP2, HLA-DMB, HLA-DRA, HMGN2, HMGN4, HMOX2, HSDL1, HSPA1B, HSPA8, HSPD1, HSPE1, ICA1, ICOSLG, IFI30, IFITM1, IFITM2, IFITM3, IGDCC3, IKZF2, IL15RA, IL17RE, IMP3, INIP, INSR, IP6K1, ITGA3, ITGB1, ITPA, JPT1, KCNN2, KCTD10, KCTD2, KDM2B, KIAA0319L, KLHDC3, KMT5B, KPNA3, KPNB1, KRT16, L1TD1, LBH, LDLR, LDLRAP1, LGR6, LILRA4, LILRB1, LIME1, LIPT1, LPCAT1, LPCAT3, LRFN3, LRFN5, LRP8, LRRC41, LRRC8A, LRSAM1, LTK, LUC7L, LYAR, MAD2L1BP, MAD2L2, MAL2, MAN1C1, MAP2K4, MAP6D1, MAPKAPK3, MARCHF3, MARCKS, MB21D2, MBD2, MCL1, MDN1, MED22, MEPCE, METRNL, MFAP3L, MIDN, MKNK2, MLLT10, MMP9, MPP2, MRAP2, MRM2, MRPL11, MRPL18, MRPL32, MRPL33, MRPS28, MRPS33, MRPS7, MRS2, MSH5, MSMO1, MT1A, MT1E, MT1F, MT1H, MT1X, MTARC1, MTFP1, MTMR14, MYDGF, MYLIP, MYO1E, N4BP1, NAP1L3, NCBP3, NCDN, NECAB1, NECAP1, NECTIN2, NEK3, NEK6, NELL2, NKX2-8, NLGN4X, NLN, NLRP2, NLRP7, NMB, NME1, NMRK2, NOL4L, NOP2, NOP58, NPEPPS, NPR1, NPY, NR3C1, NR5A2, NSG1, NSUN6, NUDT9, NUMBL, OAS1, OBI1, OC90, OLFML3, OLIG3, OR2L3, ORAI1, OSBPL7, OSTM1, OTUD5, OVCA2, P4HA1, PAPSS2, PATJ, PBX1, PCNX2, PDE4B, PDE5A, PDE6D, PDE8A, PDHX, PDIA4, PDPN, PDXP, PDZD4, PEA15, PEBP1, PELO, PER2, PFKFB3, PFKFB4, PFKP, PGAP6, PGK1, PHACTR1, PHB1, PHC1, PHF11, PHLDA2, PHPT1, PICK1, PIGA, PIGF, PIM2, PINK1, PISD, PKIG, PLAAT3, PLAAT4, PLCD1, PLCL1, PLD3, PLEKHG3, PLEKHJ1, PLIN3, PLK3, PMEPA1, PNO1, POC1B, POLG2, POLR1F, POLR1G, POLR3G, PPHLN1, PPIC, PPM1F, PPP1R21, PRAMEF4, PRCC, PREP, PRICKLE4, PRKAR1B, PRKX, PROK2, PRPF38A, PRPH, PRRG2, PSAP, PSME3, PSMF1, PSRC1, PTBP2, PTPRF, QSOX1, RAB11FIP3, RAB24, RAB25, RAB35, RAB5IF, RALB, RANBP1, RAP1GAP2, RAPGEF1, RASL11B, RASSF7, RBM14, RBM33, RBPJ, RBPMS2, RCSD1, REEP6, RESF1, RET, REV1, REXO4, RHBDF1, RHEB, RHOC, RIMKLA, RINT1, RIPOR2, RITA1, RLF, RNASET2, RND3, RNPS1, RPA3, RPIA, RPL13, RPL23, RPL23A, RPL32, RPL36, RPL36AL, RPL7A, RPL8, RPL9, RPLP1, RPN2, RPS24, RSRP1, RTL8C, RTN2, S100A5, SAMHD1, SAP30L, SAT1, SCAP, SCG3, SCGB3A2, SCNN1A, SDF2L1, SDR39U1, SEC61A1, SEMA3B, SEPTIN3, SETD3, SETMAR, SFRP2, SFXN2, SHC3, SHMT1, SHPK, SIGIRR, SLC16A10, SLC16A3, SLC1A2, SLC22A23, SLC23A1, SLC25A19, SLC25A29, SLC25A44, SLC26A11, SLC27A3, SLC2A1, SLC30A7, SLC35A3, SLC35A5, SLC35D2, SLC35F5, SLC39A11, SLC66A3, SLC6A13, SLC6A6, SLC8A2, SLTM, SLX4, SMARCA4, SMG5, SMPD1, SMPDL3B, SNCB, SNN, SNRNP27, SNRPD1, SNX11, SNX14, SOD1, SORBS2, SOX8, SPAG1, SPINT2, SPR, SPRY1, SPRY2, SPTY2D1, STARD7, STMN2, STX3, SURF6, SUSD1, SV2A, SYMPK, SZRD1, TBC1D16, TBC1D7, TBL1X, TCEANC2, TCL1B, TEAD3, TEAD4, TEF, TENT5B, TENT5C, TERF1, TEX14, TFE3, TFIP11, TFPI, TGIF2, THBS2, THY1, TICRR, TIMCC, TJP3, TLCD3A, TLE6, TM4SF18, TMBIM6, TMED1, TMEM117, TMEM120A, TMEM175, TMEM254, TMEM266, TMEM44, TMEM9B, TMSB10, TMUB1, TNIP1, TOMM40L, TOR3A, TRAPPC10, TRIM37, TRIM5, TRIML2, TRIR, TRMT5, TRO, TRPV1, TSEN34, TSLIG3A, TSPAN6, TSPYL1, TUBA3E, TUBB2A, TUBB4B, TXNL1, UBE2N, UBL5, UBOX5, UGP2, UHRF2, UPP1, URB2, URGCP, USP44, USP46, UTF1, VAMP3, VAMP8, VASP, VEGFB, VENTX, VPS35, WDCP, WDFY1, WDR1, WDR55, WFS1, WHAMM, WIF1, WSB1, WSB2, WWP2, XKR6, XRCC5, YBEY, YBX1, ZBP1, ZBTB45, ZDHHC9, ZER1, ZFAND2B, ZHX3, ZIK1, ZNF106, ZNF222, ZNF296, ZNF317, ZNF426, ZNF45, ZNF559, ZNF585A, ZNF614, ZNF652, ZNF672, ZNF682, ZNF768, ZSCAN10, ZSCAN2, ZUP1

Column: pone.0111637.s001.xlsx-C_sig_regulated_genes-let-7_sigup_1_33
Genes (1611): AATF, ABCA1, ABCC2, ABCD1, ABHD12, ABHD16A, ABHD17B, ABHD4, ABHD5, ABHD8, ABR, ABRAXAS2, ABTB1, ACER3, ACKR3, ACOT11, ACSL3, ACTG2, ACTR2, ACYP2, ADA, ADAM15, ADAM23, ADAMTS9, ADAMTSL2, ADAR, ADARB1, ADCK5, ADCY1, ADCY6, ADD1, ADD3, ADGRG1, ADGRG2, ADGRL2, ADGRV1, ADK, ADM, ADM2, AFAP1, AFF2, AFTPH, AGA, AGAP3, AGAP6, AGL, AGPAT2, AGPAT3, AHDC1, AHNAK, AIG1, AK3, AKT1, AKT2, ALB, ALDH7A1, ALDH9A1, ALS2, AMACR, AMBN, AMDHD2, AMER2, AMFR, AMMECR1, AMPH, ANGPTL2, ANKRD12, ANKRD13A, ANKRD13C, ANKRD17, ANKRD20A1, ANKRD50, ANXA1, ANXA2, ANXA5, ANXA7, APBB2, APOE, APOOL, APP, APPL2, AQP11, AR, ARB2A, ARHGAP10, ARHGAP24, ARHGEF19, ARHGEF4, ARID5B, ARK2N, ARL4A, ARL8B, ARMCX3, ARPC4, ARSD, ARSK, ARX, ASB6, ASCL1, ASPA, ASS1, ASXL1, ASXL2, ATF3, ATG2A, ATL2, ATM, ATP11C, ATP1B1, ATP2B4, ATP2C1, ATP7A, ATP9A, AXIN2, AZIN1, B3GLCT, B4GALNT4, BAG3, BAMBI, BAZ1A, BAZ2B, BBS2, BBX, BCAP29, BCL3, BCL6, BCLAF1, BCR, BEND3, BGN, BHLHE22, BHLHE40, BICD1, BIK, BIN1, BIRC2, BIRC7, BMF, BMI1, BMP2, BMP2K, BMP7, BNIP2, BNIPL, BOD1, BORCS7, BPNT2, BRD10, BRD3, BRF1, BSN, BTBD7, BTG1, BTG2, BTG3, BTLA, C12orf76, C1QTNF6, C1S, C1orf162, C1orf216, C5orf15, C5orf24, CA2, CAB39, CABLES1, CACNA1H, CACNA2D2, CACUL1, CADM1, CAMK1, CAMK2D, CAMK2N1, CAMSAP1, CAMSAP2, CAP2, CAPN3, CAPNS1, CAPRIN1, CAPRIN2, CAPZA2, CASP6, CASZ1, CAV1, CAVIN3, CAVIN4, CBFB, CBLB, CBLN1, CBR4, CCDC102A, CCDC167, CCDC32, CCDC50, CCDC92, CCN1, CCN2, CCND3, CCNDBP1, CCNE2, CCNG1, CCNT2, CCPG1, CCSER2, CD151, CD247, CD2BP2, CD36, CD44, CD55, CD58, CD82, CD83, CDC14B, CDC42, CDC42EP4, CDC42SE2, CDH12, CDH23, CDH4, CDK14, CDK19, CDK5RAP3, CDK6, CDKN1A, CDKN1C, CDO1, CDS2, CEL, CELSR2, CEP15, CEP63, CEPT1, CERK, CERS6, CES1, CETN2, CFAP410, CFAP95, CFD, CGGBP1, CGN, CHD5, CHD9, CHI3L2, CHIC2, CHKA, CHM, CHN1, CHN2, CHPF, CHRNA1, CHST10, CHST15, CHST3, CHST7, CILP, CITED2, CKAP4, CKB, CLASP2, CLCN7, CLDN5, CLIC6, CLIP1, CLIP3, CLK4, CLMB, CLN5, CLPX, CLSTN1, CMIP, CMKLR2, CMTM8, CMTR2, CNIH2, CNKSR3, CNMD, CNN3, CNOT6L, CNTFR, CNTN1, CNTNAP2, CNTNAP4, COBL, COBLL1, COL11A1, COL18A1, COL1A1, COL4A1, COL4A5, COL4A6, COL5A1, COL5A2, COL6A1, COL6A2, COL7A1, COL9A2, COMMD10, COPB1, COPB2, CORO2B, CPEB2, CPNE1, CPNE3, CPNE8, CPQ, CPS1, CPT1B, CPXM1, CPXM2, CRABP1, CRABP2, CRBN, CREB3L2, CREBBP, CREBRF, CREBZF, CRELD2, CRIP1, CRIP2, CRIPT, CRYAA, CRYAB, CRYBA2, CRYGS, CRYL1, CSGALNACT1, CSNK1D, CSNK1G1, CSNK1G3, CSPG5, CSRNP3, CST3, CTDSP2, CTH, CTIF, CTNNA1, CTNNB1, CTSD, CTSV, CTTN, CUEDC1, CUL4B, CUTC, CUX2, CUZD1, CX3CL1, CXADR, CXCL14, CXCR4, CYB561, CYB561A3, CYBA, CYFIP1, CYP1B1, CYP26B1, CYP27A1, CYTH1, CYTH3, DACH1, DACT2, DAPK1, DAPL1, DBI, DCAF6, DCBLD1, DCLK2, DCLRE1C, DCP2, DCTN5, DDAH1, DDIT3, DDIT4, DDIT4L, DDX49, DEGS1, DENND1B, DENND5A, DENND5B, DENND6A, DEPP1, DEPTOR, DERA, DHRS3, DHX32, DIAPH2, DIPK2A, DIXDC1, DKK3, DLGAP4, DLK1, DLL1, DLL3, DLX5, DMXL2, DNAJA1, DNAJB2, DNAJB9, DNASE2, DNM1L, DOCK1, DOCK11, DOCK3, DOCK9, DPP6, DR1, DRAM2, DRAXIN, DRG1, DSE, DSTYK, DUSP18, DUSP22, DVL1, DVL3, DYNC1H1, DYNC1I1, DYNC1I2, DYNC2I2, DYNLL2, DYRK1A, EAF2, EBF3, ECHDC2, EDARADD, EEF1A2, EEF1AKMT1, EEF1AKMT3, EFEMP2, EFHD1, EFHD2, EFNA1, EFR3A, EFS, EHHADH, EID1, EIF2AK2, EIF4G3, ELAPOR2, ELAVL2, ELN, EMC1, EML1, EN1, ENPP1, ENPP4, ENTPD4, ENTPD6, ENTREP1, EPDR1, EPHA3, EPHA4, EPHB6, EPM2AIP1, EPS15, ERAP2, ERC2, ERCC2, ERCC5, ERLEC1, ERLIN2, ERV3-1, ESPN, ESYT2, ETF1, ETFRF1, EVA1A, EVI5L, EXOC6, EXT1, EXTL2, EXTL3, EYA1, F3, FADS1, FADS2, FAF2, FAM156A, FAM168B, FAM171A1, FAM184A, FAM20A, FAM20C, FAM219B, FAM234A, FAM3A, FAM43A, FAM89A, FAR1, FAT1, FBLN1, FBXL2, FBXL5, FBXO10, FBXO11, FBXO2, FBXO3, FBXO33, FBXO34, FBXO38, FBXO6, FBXW7, FCGRT, FCSK, FECH, FEM1C, FERMT1, FERMT2, FEZ1, FEZ2, FGD6, FGF13, FGFR1, FGFR3, FHL5, FHOD3, FIBCD1, FIG4, FILIP1, FILIP1L, FLRT2, FLRT3, FNBP1L, FNBP4, FNDC4, FOLR1, FOSB, FOXA1, FOXC1, FOXJ2, FOXJ3, FOXK1, FOXO1, FRAS1, FRMD6, FRYL, FRZB, FST, FTL, FURIN, FUT8, FXR1, FXYD6, FYN, FZD3, FZD4, G6PD, GABARAPL1, GABRG2, GAD1, GADD45A, GADD45G, GALNS, GALNT10, GAP43, GAS6, GATA2, GATA5, GBA1, GCLM, GFPT2, GK, GK5, GLCCI1, GLCE, GLIPR2, GLO1, GMFB, GMIP, GNAI2, GNB1, GNG12, GNRH1, GOLIM4, GOLM2, GPC1, GPD1L, GPER1, GPM6B, GPR137B, GPR162, GPR180, GPR37, GPRASP2, GPRC5C, GPT2, GPX4, GRAMD2B, GRINA, GRN, GSDMB, GSE1, GSPT2, GSTA1, GSTA4, GSTK1, GSTM2, GTF2I, GYPC, HACD1, HAGHL, HAND1, HEATR5B, HECTD1, HELQ, HELZ2, HERC4, HERC5, HERPUD1, HES4, HES6, HEY1, HLA-DRA, HMCES, HMG20B, HMOX1, HNRNPH2, HNRNPR, HOMER2, HRK, HS1BP3, HS3ST3A1, HS6ST2, HSP90AA1, HSPA12A, HSPA1B, HSPB1, HSPH1, HTRA1, ICMT, ID1, ID2, ID3, IDE, IDH3A, IDS, IDUA, IFI6, IFNGR1, IFT38, IGDCC4, IGFBP5, IGSF1, IGSF11, IGSF21, IGSF3, IKBIP, IL11RA, IL13RA2, ILRUN, INF2, INHBB, INPPL1, INSM1, INTS6, IP6K1, IPO13, IRAK4, IRS1, IRS2, IRX2, IRX3, ISY1, ITGA10, ITGA6, ITGAV, ITGB1, ITGB4, ITGB5, ITM2C, ITPR1, ITPR2, IVNS1ABP, JAG1, JAG2, JAK1, JAK2, JKAMP, JPH1, JUN, JUND, JUP, KANK3, KATNA1, KCNG3, KCNK12, KCNMB3, KCTD13, KDELR2, KIAA0319L, KIAA0513, KIDINS220, KIF13B, KIF1A, KIF21A, KIF5B, KIFC2, KISS1R, KIT, KLC1, KLF15, KLHL17, KLHL22, KLHL28, KLHL5, KLRB1, KPNA6, KRAS, KRT8, KTI12, KYAT3, L3MBTL1, LACTB, LAMA2, LAMA5, LAMB2, LAMC1, LAMP2, LANCL1, LAP3, LARGE1, LARP6, LAYN, LCLAT1, LDAH, LDB2, LEFTY2, LFNG, LGALS3BP, LGALSL, LHCGR, LHFPL6, LHX1, LHX2, LIMCH1, LIPA, LITAF, LLPH, LMBRD1, LMF2, LMNA, LMO1, LMO3, LONRF1, LOX, LPAR1, LPAR6, LPGAT1, LPIN1, LPP, LRAT, LRATD2, LRP11, LRP4, LRRC1, LRRC17, LRRC2, LRRC37B, LRRC4C, LRRC57, LRRC75B, LRRN1, LRRN2, LRRTM4, LSAMP, LTB4R, LYG1, MACF1, MAF, MAFB, MAGED1, MAGED2, MAGI3, MAL, MAP1A, MAP1B, MAP1LC3C, MAP2, MAP2K1, MAP2K5, MAP3K11, MAP4K2, MAP4K3, MAP6, MAPK1IP1L, MAPRE2, MAPT, MARCHF7, MARCKS, MARF1, MATN2, MBD1, MBNL1, MBTPS1, MCC, MDK, MED12, MEF2C, MEGF10, MEIS2, METRN, METRNL, MEX3B, MFAP3, MIB2, MICAL1, MICU1, MKNK1, MKRN2, MKX, MME, MMP24, MOCS2, MOV10, MPHOSPH8, MPP1, MPPE1, MRAS, MRGBP, MSL3, MSRB2, MSX1, MT1E, MT2A, MTAP, MTCL2, MTM1, MTMR12, MTMR3, MTURN, MTUS1, MTX3, MVB12B, MXD4, MXRA7, MYB, MYBPC1, MYCBP2, MYH9, MYL1, MYO10, MYO9A, MYOF, MYPOP, MYT1, NACC2, NANOS1, NARF, NAV2, NBL1, NBPF10, NBPF14, NBPF20, NBPF3, NCALD, NCAM1, NCKAP1, NCOA1, NCOA3, NCOA4, NCOA6, NCOA7, NCOR2, NCS1, NDE1, NDN, NECTIN2, NECTIN3, NEDD4L, NES, NEUROG2, NFATC1, NFE2L1, NFE2L2, NFIX, NFKB1, NFYB, NGEF, NHERF1, NIBAN2, NIPAL3, NKAIN4, NKD2, NKTR, NKX2-2, NKX2-5, NLGN1, NLGN2, NMNAT2, NNAT, NNT, NOD1, NOTCH1, NOTCH3, NOTUM, NPAS1, NPDC1, NPEPPS, NPHP4, NPR2, NPTN, NPTX1, NQO1, NRBP2, NRDC, NRIP1, NRP1, NRXN1, NTM, NTNG1, NTRK2, NUAK2, NUDT11, NUMB, NUP160, NUP35, NUP62CL, NUSAP1, NXPE3, OAF, OAT, OCA2, OGFOD3, OLFM1, OLFML2A, OLFML2B, OLIG3, OPTN, OSBPL5, OSBPL9, OSCP1, OSGIN2, OSTM1, OTX2, OXR1, P3H1, P3H4, PABIR2, PABPC5, PACS1, PAIP2, PALLD, PALM, PAM, PAMR1, PAN3, PANX2, PAPSS2, PAQR3, PAQR4, PAQR6, PARD6G, PARP11, PARP16, PARVA, PBX3, PC, PCBD1, PCDH10, PCDH17, PCDH18, PCDH7, PCF11, PCGF6, PCMTD2, PCNP, PCOLCE2, PCSK1N, PCSK6, PDE3A, PDE4D, PDGFC, PDIA5, PDIK1L, PDPK1, PDZD8, PDZRN3, PEG10, PEG3, PELI2, PEX2, PFKL, PFN2, PGM5, PHACTR2, PHC2, PHF2, PHF20L1, PHF21A, PHTF1, PHYH, PHYKPL, PIAS2, PID1, PIEZO1, PIGX, PIK3C2A, PIK3R1, PIK3R2, PIM1, PIP4K2A, PITHD1, PITPNC1, PITPNM1, PITX1, PKD2, PKIA, PLA2G4B, PLAC8, PLAU, PLCB1, PLCH2, PLCL2, PLEC, PLEKHA3, PLEKHH3, PLGLB1, PLPBP, PLPP1, PLPP3, PLPPR3, PLS3, PLXDC2, PLXNA3, PMEPA1, PMM1, PMP22, PNCK, PNKD, PNMT, PNPLA7, PODXL, POFUT2, POGLUT3, PON2, POPDC1, POPDC3, PPARG, PPFIBP2, PPHLN1, PPM1A, PPM1B, PPM1M, PPP1R1B, PPP1R21, PPP1R3D, PPP2R1A, PPP2R2C, PPP2R5A, PPP2R5D, PPP3R1, PRCP, PRDM10, PRDX5, PRELID3A, PREPL, PRICKLE1, PRICKLE2, PRMT9, PRNP, PROC, PRODH, PROM1, PRORP, PROS1, PRP4K, PRPF3, PRPSAP1, PRR16, PRR4, PRRC2C, PRRG1, PRRX2, PRSS12, PRSS53, PSAT1, PSD3, PSEN1, PSMA1, PSMC1, PSMD12, PTCHD1, PTEN, PTGDS, PTK2, PTPRA, PTPRD, PTPRK, PTPRM, PUM1, PUM2, PURB, PWWP2B, PYCARD, PYGB, PYGL, QPRT, QTMAN, RAB11A, RAB11FIP1, RAB11FIP2, RAB15, RAB22A, RAB32, RAB3B, RAB3IL1, RAB8B, RAB9B, RABEP1, RAD17, RADX, RALGDS, RAP1A, RAP1GAP, RAP2A, RAPGEF6, RARS2, RASAL2, RASD1, RASGRP2, RASL12, RASSF2, RB1, RBBP5, RBL2, RBMS1, RBPJ, RBSN, RC3H1, RC3H2, RCAN1, RCBTB2, RCE1, RCOR3, RECQL, REEP1, REEP3, RENBP, REST, RET, RETSAT, REV3L, RFNG, RFTN2, RGCC, RGL1, RGS2, RHBDD2, RHBDL1, RHOBTB3, RHOQ, RHPN2, RIMOC1, RIMS3, RIPK1, RIPOR1, RIPOR2, RMND5A, RND3, RNF122, RNF14, RNF144A, RNF146, RNF19A, RNF19B, RNF217, RNGTT, RO60, ROR1, RORA, RP2, RPRML, RPS6KA4, RPS6KA5, RRAGB, RRAGC, RRBP1, RREB1, RSBN1, RSPRY1, RTN1, RTN4, RUNX1T1, RUNX3, RWDD2A, RXRA, RYK, S100A13, S100A16, SACM1L, SAMD11, SAMD14, SAMD5, SAT1, SBF2, SC5D, SCAMP1, SCAND3, SCARB1, SCARB2, SCN1B, SCOC, SCPEP1, SCUBE2, SCYL2, SDCBP, SDK2, SEC61A2, SEL1L3, SELENOM, SELENON, SELENOV, SEMA3A, SEMA3E, SEMA5B, SEPTIN4, SERINC3, SERPINE2, SERTAD4, SESN1, SESN3, SETBP1, SETD2, SFXN5, SGCE, SGK1, SGSM2, SGSM3, SH2B2, SH3BP4, SH3GLB1, SH3KBP1, SHANK3, SHB, SHISA2, SHISA3, SHTN1, SIAH2, SIL1, SIPA1L2, SIX5, SKP1, SLC12A3, SLC15A2, SLC16A5, SLC1A3, SLC25A34, SLC27A1, SLC29A3, SLC2A8, SLC35A1, SLC35B3, SLC35E4, SLC36A4, SLC38A10, SLC39A14, SLC39A9, SLC3A2, SLC44A1, SLC46A3, SLC47A1, SLC49A4, SLC4A2, SLC4A7, SLC5A12, SLC66A3, SLC67A1, SLC6A3, SLC6A8, SLC71A2, SLC7A3, SLC7A5, SLC9A6, SLC9D1, SLCO1A2, SLCO3A1, SLIT1, SMAD5, SMAD6, SMARCA5, SMC4, SMG1, SMIM14, SMN1, SMOC2, SMTNL2, SNAI2, SNAP25, SNAPC1, SNCA, SNORC, SNRPC, SNTA1, SNTB2, SNTG2, SNX25, SOCS2, SOCS4, SORBS1, SORCS1, SORD, SOS1, SOWAHC, SOX11, SOX18, SOX9, SPACA9, SPAG9, SPATA6, SPATS2, SPECC1L, SPG11, SPHK1, SPIN1, SPIRE1, SPIRE2, SPON1, SPP1, SPPL2A, SPRTN, SPSB1, SPSB2, SPTSSA, SQSTM1, SREK1, SRGAP1, SRP14, SRPX, SRSF5, SSBP2, SSBP3, SSH2, SSH3, SSR1, ST3GAL5, ST6GALNAC6, ST7L, STAG2, STAM, STARD10, STAT1, STAT2, STAT3, STAT6, STAU2, STEAP3, STK11IP, STK3, STK35, STK38, STK39, STT3A, STX1A, STXBP3, SUGT1, SUMF1, SUSD1, SUSD2, SUSD6, SWAP70, SYN3, SYNDIG1, SYNE2, SYNJ1, SYNM, SYPL1, SYTL2, SYTL4, TAC3, TACC1, TAF13, TAF2, TAGLN, TAGLN2, TAGLN3, TAPBP, TAX1BP1, TBC1D14, TBC1D23, TBC1D2B, TBC1D32, TBC1D3B, TBCD, TBL1XR1, TBX1, TBX15, TBX3, TCAIM, TCEA1, TCEA2, TCEAL3, TCERG1L, TCF12, TCF4, TCFL5, TCIRG1, TCN2, TDRD7, TECPR1, TENT2, TESK2, TEX14, TFAM, TFAP2A, TFDP2, TGIF1, THBS1, TIA1, TIAM1, TIAM2, TIMP2, TIPARP, TJP1, TJP2, TLE3, TLE4, TLE5, TLK2, TLN1, TLN2, TM7SF2, TM7SF3, TM9SF1, TMED10, TMED7, TMEM131L, TMEM132D, TMEM14A, TMEM207, TMEM248, TMEM47, TMEM50B, TMEM59, TMEM62, TMEM64, TMEM91, TMEM94, TMF1, TMLHE, TMTC1, TMTC2, TMX1, TNFRSF19, TNFRSF1A, TNK2, TNMD, TNS1, TOB1, TOM1L1, TOP2B, TOR1AIP1, TOX2, TP53I3, TPM1, TPM2, TPP1, TPR, TPRG1L, TRAF5, TRAK2, TRAPPC12, TRAPPC9, TRIL, TRIM13, TRIM2, TRIM22, TRIM23, TRIM33, TRIM45, TRIM54, TRIM8, TRIM9, TRIP4, TRO, TRPC1, TRPV1, TSC22D3, TSHZ1, TSHZ2, TSLIG1, TSPAN4, TSPO, TTC13, TTC14, TTC19, TTC3, TTYH1, TTYH2, TUBB3, TUBG2, TUFT1, TUSC1, TWSG1, TXNDC16, TXNDC5, TYSND1, UAP1L1, UBE2E3, UBE2G1, UBE2H, UBE2J1, UBE2Q2, UBL3, UBR1, UBR3, UBTD1, UBXN11, UBXN4, UBXN6, UFC1, UHMK1, ULBP1, ULK1, UNC45A, UNC5D, UPF3B, URI1, USF2, USP13, USP34, USP9X, UST, VAMP7, VASN, VAT1, VDAC3, VEZF1, VGLL3, VGLL4, VHL, VKORC1L1, VMP1, VPS13C, VPS41, VPS4B, VPS54, VPS8, VWA1, VWA5A, VWCE, VWF, WASF3, WASL, WBP1L, WDFY2, WDR19, WDR26, WDR45, WDR81, WIPI1, WLS, WNK1, WNT5A, WNT8A, WRN, WSB1, WTIP, WWC3, XPOT, YPEL2, YPEL5, YWHAH, YWHAZ, ZBTB10, ZBTB20, ZBTB4, ZBTB41, ZBTB46, ZBTB9, ZC3H12B, ZC3H14, ZDHHC11, ZDHHC14, ZDHHC17, ZEB2, ZFAND5, ZFHX3, ZFP36L2, ZFP82, ZFX, ZFYVE9, ZMIZ1, ZMYND8, ZNF106, ZNF112, ZNF146, ZNF148, ZNF177, ZNF189, ZNF217, ZNF230, ZNF235, ZNF24, ZNF319, ZNF362, ZNF385B, ZNF395, ZNF423, ZNF471, ZNF503, ZNF518B, ZNF608, ZNF615, ZNF621, ZNF654, ZNF664, ZNF800, ZSCAN18, ZYG11B, ZZZ3
